Gene lists read by software from the paper's tables and supplementary files (Rummagene). Names were converted to human gene symbols, whatever the organism studied; row order is not kept.

Genes (101): ABCA9, AGR3, ALX1, ANO7, APOBEC3A, AQP4, ASB3, BARHL2, BATF2, BMP8B, C1orf226, C3AR1, CCL2, CCR1, CDKN2B, CFAP74, CHRNB4, COL1A1, CTSS, CXCL10, CXCL5, DDX60, DPYD, DUSP6, DYSF, EGR1, EGR2, EN1, FCAR, FGD5, FPR2, GARIN1B, GBP1, GCM2, GPD1, H1-3, H3C4, H4C2, H4C5, HAPLN2, HCAR3, HLA-DRB5, IFI44L, IFIT3, IL1B, INKA1, IRF2, KLF11, KLF4, LAP3, LGI4, LHX1, LSMEM2, MAST4, MDFI, MUC19, MXRA8, MYBPC1, MYL11, MYOZ3, NXPE1, ODAM, OR10A7, OR2A12, OR2G2, OR4F21, OR52E4, OR5J2, P2RY13, PARP9, PCDHA13, PCDHA4, PCDHB9, PCNX4, PLEKHN1, POU5F1, PPIAL4F, PSIP1, PSMD10, PTGR2, RBBP8NL, RGS7BP, RNF180, RPS26, S1PR3, SDK1, SLC39A5, STAT1, SULT6B1, TBX3, TINAGL1, TMCC2, TNN, TNNT2, TULP1, UXT, WARS1, WNT2B, XAGE2, ZNF501, ZNF584
Column: Data_Sheet_2.xlsx-Sheet7-Supplementary_table_7_Differential_expression_mRNAs_between_adults_with_MDD_and_HCs_from_the_GEO_database
Caption: p = 2.36E−07. The top 20 differential mRNAs are listed in Table 2 (see **Supplementary Table 1**)  Click here for additional data file

Genes (262): AADACL3, AADAT, ABAT, ADAMTSL4, ADCY6, ADD2, AIRIM, ALDOA, AMDHD1, ANOS1, APEX1, ARMC10, ARPC4, ATG14, B4GALNT2, BAAT, BAHD1, BCO2, BKGD, C4orf46, C6orf120, CAGE1, CCDC197, CD276, CDK15, CDYL2, CEP85, CITED2, CLCN2, CLCN5, CLIC2, CLIC5, CMTM8, COA5, COL11A2, COL21A1, COPS9, CRAT, CSF1R, CSGALNACT2, CTSW, CXCL12, CXorf65, CYP1A1, DACH2, DAO, DCN, DDX54, DENND1B, DHRS1, DICER1, DIO3, DIP2C, DNAJC24, DPEP1, DPH3, DRC4, DSE, DTWD2, DYNLT4, EAPP, EEF1D, EFCAB14, EFCC1, ELK1, EML3, ENO3, ENTPD5, FAM9A, FASTKD2, FASTKD4, FEZ1, FGFBP2, FOXD3, FUCA1, FZD6, GALNT15, GARIN4, GJC2, GLI1, GMNN, GPIHBP1, GPR149, GPR19, GRIA3, GRK4, H1-1, HARBI1, HAUS3, HCFC1, HLA-DOA, HOXA7, HOXC4, HS3ST5, HSDL2, HSPE1, HTR5A, HYAL2, IDH2, IGIP, IMPA1, INKA2, IPO7, IQGAP1, JCAD, KCNA3, KIF25, KIRREL3, KLF4, LDLRAD2, LGALS8, LIAS, LRBA, LRRC57, LRTOMT, LYSMD1, MANEA, MAP2K5, MAP3K13, MAP4K5, MARVELD3, MASP2, MED1, MED14, MFGE8, MFSD2A, MGMT, MIB2, MIS18BP1, MLX, MMAB, MPHOSPH10, MPZL2, MRTO4, MTDH, MTRES1, MYH8, MYL2, MYOM2, NAA35, NAALAD2, NECTIN1, NFYC, NOP14, NTSR2, NUDT16, NUDT6, NUP107, NXPH3, OPA1, OR2T3, OR5A1, OR8B3, OR8G1, ORM2, OTUD1, PANX1, PBOV1, PDCD10, PDE6C, PDLIM1, PGRMC2, PHOSPHO1, PIGL, PIK3R3, PLAA, PLEKHA7, PLEKHG1, PLEKHG6, POMGNT2, PPIG, PPM1D, PPME1, PPP1R11, PPP1R12A, PPP1R18, PPP1R21, PPP1R8, PRAMEF20, PRF1, PRICKLE2, PRKAR2B, PRKD3, PRR35, PSMB5, PSME3IP1, PTP4A2, PTPA, PTRHD1, RAB28, RAB5B, RAD54L, RAN, RBM15, RECQL4, RGS21, RHAG, RMND5B, RNASE7, RNF212, RNF38, RO60, RPF1, RPS20, RRM2, RSU1, SART3, SCGB1A1, SCGB2A1, SCML1, SDR39U1, SFRP4, SGCZ, SLC1A3, SLC22A14, SLC25A29, SLC44A4, SLC6A3, SMAD6, SORBS2, STAG1, STAP1, STAT6, SYT7, TACR1, TBC1D14, TBC1D22B, TBC1D28, TCOF1, TDRD9, TEDDM1, TENT2, TEP1, TERT, THY1, TLX1, TMCO5A, TMEM183A, TMEM43, TPM1, TRIM13, TRIM64B, TYW5, UBAC2, ULBP2, USF3, VARS1, VEPH1, VPS18, VPS50, WNT3A, XPNPEP1, ZC3H15, ZCCHC7, ZKSCAN8, ZMYND15, ZNF12, ZNF142, ZNF454, ZNF662, ZNF76, ZNF839
Column: Data_Sheet_2.xlsx-Sheet10-Supplementary_table_10_Differentially_expressed_DNA_methylation_positions_between_adults_with_MDD_and_HCs_from_the_GEO_database
Caption: p = 2.36E−07. The top 20 differential mRNAs are listed in Table 2 (see **Supplementary Table 1**)  Click here for additional data file

Paper: PMC9995926
